Paper: PMC6691353
Gene lists read by software from the paper's tables and supplementary files (Rummagene). Names were converted to human gene symbols, whatever the organism studied; row order is not kept.

Column: Table_1.XLSX-baseline_vs_surgery-Gene_ID
Caption: Changes in the expression of the 105 genes between pre-and post-treatment paired samples in patients not achieving a pathologic complete response (pCR)  Click here for additional data file
Genes (86): CRYAB, ESRP1, ANGPTL4, SLC16A3, TMEM158, RRM2, NECTIN3, TYMS, AXL, MKI67, SPINT2, NAT1, MMP11, VIM, NT5E, DSP, GRHL2, FOXC1, ANLN, GNG11, JUP, EPCAM, SFRP1, RAD50, NDRG1, KRT14, P3H1, BAG1, VAMP8, ERBB4, F11R, KRT5, ERBB3, CLDN7, GRB7, MET, NDC80, KRT17, CLDN3, KRT19, GAL, ZEB1, SH2B3, FABP5, CCNB1, UBE2C, MYC, CDH3, ORC6, CCNE1, DDR1, EMP3, KIF2C, MIA, EXO1, CD24, MYBL2, LHFPL6, CXXC5, CDC20, ADM, MELK, DDIT4, CLDN4, RAB25, PTTG1, CEP55, PGR, EGFR, CDC6, UCHL1, SPINT1, CAV1, NUF2, VEGFA, ACTR3B, PLOD1, UBE2T, BIRC5, PHGDH, KRT8, ESR1, PIK3CA, CENPF, MPP1, ERBB2
